Paper: PMC13673664
Gene lists read by software from the paper's tables and supplementary files (Rummagene). Names were converted to human gene symbols, whatever the organism studied; row order is not kept.

Column: NA-OLF-D6NA00621C-s001.pdf-0-Atom; NA-008-D6NA00621C-s001.pdf-0-Atom
Genes (7): C2, C3, C4A, C5, C6, C7, C9
